Paper: PMC3217087
Source: Rummagene, which extracts columns of genes from supplementary tables. Genes are given as human symbols even where the study used another organism, and not in the table's order.

Column: v1.xml-Table_1-Gene_Name
Genes (43): ADAM9, ADGRE1, AIF1, ASAH1, CAT, CTSA, CTSS, CTSZ, CXCL1, CXCL9, IL10, IL10RB, IRAK3, IRF1, IRF9, LOX, MAP2K1, MAP4K4, MMP13, MMP3, NFIB, NFKBIB, NOS2, P2RX4, PF4, PIK3AP1, PLD3, PTGES3, PTGS2, RAB10, RAB9A, REL, RIN2, RTN1, SGK3, SOX12, SOX21, TIMP1, TLR2, TLR8, TNFRSF1B, UNC93B1, VAV3
